Paper: PMC12479426
Source: Rummagene, which extracts columns of genes from supplementary tables. Genes are given as human symbols even where the study used another organism, and not in the table's order.

Column: fmicb-16-1565392.nxml-Table_2-Symbol
Genes (11): ANKRD29 CCN5 FYB1 GHRL HLA-DRB1 PDIA2 TGFB1 THBS1 TMEM35A USP15 ZNF451

Column: Data_Sheet_1.csv--Symbol
Genes (472): A2ML1 AADAC ABCC5 ABCC6 ACAA2 ACAT1 ACD ACSF3 ACSL1 ACSL3 ACTB ACTC1 ADH4 AHDC1 AHNAK AKAP10 AKAP7 AKT1 ALB ALDOA ALG12 AMBRA1 AMOTL1 ANAPC1 ANAPC13 ANKRD22 ANKRD29 ANKRD7 ANXA13 AP1B1 APOA4 ARFGEF3 ARHGAP15 ARHGAP32 ARHGAP44 ASB4 ASF1B ASPRV1 ASS1 ATP11B ATP2B4 ATP5IF1 ATP6V0A2 ATP6V1C1 ATP6V1E1 ATP6V1H AURKAIP1 B3GNT2 B4GALT7 BCAS1 BLTP3B C17orf75 C19orf12 C1orf174 C2orf69 C6orf132 C6orf47 C9orf72 CAPN8 CAPN9 CASP14 CASP7 CCDC102A CCDC124 CCDC186 CCDC88A CCKAR CCN5 CCN6 CCNYL1 CD163 CD72 CD79B CD84 CDC42EP5 CDH2 CDHR5 CEP128 CEP20 CERS6 CES1 CHI3L1 CHIT1 CHKA CHST3 CIAPIN1 CKS1B CLCA1 CLCC1 CLDN18 CLDN2 COMT COX20 COX6B1 CPB1 CPEB4 CPN1 CPNE8 CRB3 CRISP3 CRISPLD2 CRP CRTC3 CS CST7 CTDSPL CTRB2 DAZAP2 DDHD1 DEFA4 DENND11 DENND3 DENND5A DESI2 DMBT1 DMXL1 DNAJC17 DOCK7 DPF3 DPP3 DTX3 DUOXA2 DUSP19 DUT DYNC1LI1 ECHDC1 ECI2 EEF1A1 EEF1E1 EIF2B5 EIF3K EIF4E2 EIF4ENIF1 EIF4G2 EIF4H EIF5B ELP4 EMC3 EMC6 ENAH ENO1 EPB41L2 ERC1 ERN1 ESRRG EVI5L FA2H FAM107B FAM114A2 FAM174A FAM185A FAM3C FASN FAT4 FBXL6 FBXW9 FCGR1A FCN1 FILIP1 FOXRED1 FUT6 FYB1 GANC GAPVD1 GART GATM GBP5 GC GCAT GFM1 GGA2 GHRL GIGYF2 GJB1 GLO1 GMNN GNAQ GNMT GNPNAT1 GPAT3 GPRC5C GRB7 GRPEL1 GSDMB GSPT1 GSTM5 GTPBP3 HADH HAGH HAL HBA2 HBB HBG2 HEMK2 HERC2 HERC6 HIGD1A HLA-A HLA-B HLA-C HLA-DOA HLA-DOB HLA-DQA1 HLA-DQB1 HLA-DRB1 HLA-DRB3 HLA-DRB5 HMCN1 HMOX2 HNRNPH1 HSD11B2 HSPA8 HYPK ICA1 ICAM3 IDE IDH3G IFI44L IGLL1 IHH IL13RA1 INA ITLN1 IYD JAK3 JPT2 KDM5C KIF5C KIN KPRP KRAS KRT17 LARP4 LIPF LIPH LMBRD1 LRRC31 LRTM3 LSR LTN1 LYST MAP4K4 MARK1 MARS2 MBD4 MCL1 MCUR1 ME2 METTL15 MGRN1 MLEC MORC2 MRPL39 MRPL41 MT-ATP8 MT1H MTAP MTFMT MYO7B MYOC MYRIP NAA50 NABP2 NACC2 NADSYN1 NAPG NARS1 NBEAL1 NCALD NCAPG NCEH1 NDRG3 NDUFA9 NEBL NECAP1 NHERF4 NKTR NME9 NOVA2 NPDC1 NT5DC1 NTS NUDC NUP50 OCIAD1 ODR4 OR9I1 OSBP OSGEPL1 OTC OTUB1 OXCT1 PADI4 PAX5 PBK PC PCDHGB6 PCSK1N PDE4D PDE4DIP PDIA2 PDILT PDXK PFAS PGA5 PGAM1 PGD PGPEP1 PHAF1 PI4K2A PIEZO1 PIN1 PKD2 PKIB PLA2G2A PLEC PLEKHS1 PLPP6 PLTP POLE POLR2J2 POLR3K POMGNT1 PPP1R12A PPP1R1B PPP4C PPP6R3 PRADC1 PRAM1 PRKCI PRNP PRR15L PRX PSAP PSAPL1 PTBP1 PVALB PXDNL QPCT RAB11B RAB11FIP1 RAB19 RABGGTA RABGGTB RAC1 RC3H1 REEP3 RERE RFLNB RHBDD1 RHBDD2 RHOF RHOQ RIN2 RIN3 RMDN1 RNF11 RNF121 RNF149 RNF25 RNH1 RNPC3 RPL14 RPL7A RPUSD2 RRAGB RRP36 RXRA SAA1 SCARA5 SCARB1 SCPEP1 SEC14L1 SEC61B SERPINB12 SETX SEZ6L2 SFXN4 SH3GL2 SHBG SI SKIC2 SLC12A2 SLC16A10 SLC22A23 SLC25A29 SLC25A40 SLC28A2 SLC3A2 SLC44A2 SLC6A6 SLC9A3 SMN2 SNAP29 SRP54 SRPRA SSH1 ST3GAL1 STAT1 STK17B STX3 STX8 STXBP2 SURF1 SWAP70 SYF2 SYNRG TAGLN3 TAPT1 TBL2 TBX2 TCEAL5 TCL1A TGFB1 THBS1 TIMM17A TMEM129 TMEM131 TMEM214 TMEM260 TMEM35A TMEM62 TMEM68 TMPRSS4 TMSB4X TNFRSF6B TOM1 TOMM20 TOP2A TOR1AIP1 TPBG TPP2 TRAP1 TRAPPC2 TRIM36 TRUB1 TTC12 TTC21B TTC9C TUBA4A TUT1 TWF1 UBASH3A UBE3A USF2 USP15 USP6NL UTP23 VPS13D VPS37A VSTM2A WARS1 WBP2 WDR83 WNK1 WRN YARS1 YWHAZ ZBED1 ZBTB18 ZC3H7B ZDHHC12 ZDHHC8 ZNF251 ZNF362 ZNF451 ZNF556 ZNF674 ZNF776 ZNF804B ZSWIM8 ZWILCH

Column: Data_Sheet_1.csv--KO_Name
Genes (238): AADAC ABCC5 ABCC6 ACAA2 ACSF3 ADH4 AHDC1 AHNAK AIMP2 AKAP7 AKT1 ALB ALG12 ALG9 ANXA13 AP1B1 ARAP3 ARHGAP15 ARHGAP32 ARHGAP45 ARL15 ARSL ASB4 ASMTL ASPRV1 ATG7 ATP2A2 ATP5IF1 AURKB B3GNT2 BCHE C19orf12 CAPN2 CAPN8 CAPN9 CASP14 CASP7 CCDC88A CCKAR CCT6A CD163 CD7 CD72 CD84 CD93 CES1 CHAF1B CHST3 CKS1B CLCA1 CLIC1 COMT COPG1 COX20 COX6B1 CPB1 CPN1 CRB3 CRP CST7 CTRB1 CUL3 CYB561 DAPK1 DDHD1 DENND3 DMBT1 DNAJA3 DNAJC17 DNAJC7 DNMBP DPP3 DUOXA2 ECHDC1 EEF1A1 EIF2B5 EIF3A EIF3K EIF4E EIF4ENIF1 EIF4G1 EIF4H EIF5B ELP4 ERN1 EVI5 FASN FAT4 FBXL6 FBXW9 FOXRED1 FUT6 GABPB1 GANC GART GATM GBP5 GC GHRL GMNN GNAQ GNAZ GNMT GNS GOLGA1 GPRC5C GRB7 HADH HBB HEMK2 HERC2 HHIP HMOX2 HSD11B2 HSPG2 ICA1 IHH IRAK3 ITLN1 JAK3 KIN KLF5 KRT1 LARP4 LIMK1 LIPF LMBRD1 LTN1 MARK1 MBD4 MCL1 MCUR1 METTL15 MORC1 MRPL39 MRPL41 MT-CO1 MT-CO2 MYO7B MYOC MYRIP NACC2 NCALD NDST4 NDUFA9 NDUFS2 NKTR NMD3 NTS NUDC NUMA1 OLR1 OSBP OTUB1 OXCT1 PAX5 PBK PCSK1N PDE4A PDIA2 PDILT PDSS2 PIN1 PKD2 PLEC PLPP6 PLTP POLE PRADC1 PRKCI PRR4 PVALB RAB11B RAB19 RABGGTA RABGGTB RAC1 RERE RNF11 RNF149 RNH1 RNPC3 RPAP1 RRP36 SCARB1 SCN2A SCPEP1 SEZ6 SFXN4 SHBG SI SLC16A10 SLC22A23 SNAP29 SRPRA ST3GAL1 STAMBPL1 STIM1 STX8 SYF2 SYNRG TAGLN TAPT1 TBC1D2 TBCD TBL2 TBX2 TCL1A TFB1M TFCP2 TGFB1 TGM3 THBS1 TIMM17A TMEM129 TMSB4X TOMM20 TOP2A TPP2 TRAF4 TRIM36 TTC12 TTC9 TUBB TUT1 USP15 USP6NL UTP23 VPS13D VSTM2A VTI1B WBP2 WDR83 ZBED1 ZC3H7A ZNF451 ZSWIM8 ZWILCH
